Paper: PMC13731888
Source: Rummagene, which extracts columns of genes from supplementary tables. Genes are given as human symbols even where the study used another organism, and not in the table's order.

Column: sj-pdf-1-son-10.1177_23779608261489668.pdf-31-A_Knowledge_about_the_nature_including_the_cause_of_sickle_cell_disease_14_questions
Genes (5): CA4 CA3 CA2 CA5A CA1

Column: sj-pdf-1-son-10.1177_23779608261489668.pdf-53-CA6
Genes (8): CA13 CA9 CA10 CA7 CA8 CA11 CA14 CA12
